Paper: PMC4215558
Source: Rummagene, which extracts columns of genes from supplementary tables. Genes are given as human symbols even where the study used another organism, and not in the table's order.

Column: v1.xml-Table_1-Unnamed_5
Genes (7): CEP290, GRXCR1, GUSB, LHFPL5, RD3, RPE65, TTN
